Paper: PMC11480483
Source: Rummagene, which extracts columns of genes from supplementary tables. Genes are given as human symbols even where the study used another organism, and not in the table's order.

Column: 41467_2024_53333_MOESM13_ESM.xlsx-S10-Unnamed_3
Genes (46): SIPA1 ADCY5 SCAP ATF6B GBA1 LRP1B PCCB PLCB3 LPA USP40 ATG16L1 SLC22A3 KIF24 FGD5 PIEZO1 PCCA KANK2 PVR KLC3 RIN1 CEP68 MMACHC MMAA FBRSL1 SKIC2 NAA25 AFF3 ZNF268 SLC33A1 BABAM2 BCAM ABCA7 HLA-DQA2 SORL1 ERAP2 SLC9B1 YJEFN3 ATG4D PHTF1 EPG5 CTC1 IFT81 FREM1 FN3K ADAMTS9 CEP164

Column: 41467_2024_53333_MOESM14_ESM.xlsx-S11-Unnamed_3
Genes (303): DPYD GNA11 TRAFD1 PCCB FANCG NPC1L1 MSH6 FBN2 PYCR2 RAPGEF4 IL4R TPO TBC1D32 LILRA1 WSB1 MFHAS1 RANBP17 BRCA2 VDR CCDC171 HMGB1 SLC22A3 ZNF268 SPTA1 ATAD3B PRRC2C LRP1B SLC4A7 TMPRSS6 EHBP1 AXIN1 C1QTNF6 THPO MSH5 IL7R ABCG8 FBRSL1 ZNF233 LPA CEP164 GPR75 DHX38 ATG4D DCAKD RRP15 PLXND1 NR1H3 APOE FES HLA-B GOLGA2 SLIT2 PDE1C EDNRA SERPINA1 RALGAPB SLC4A10 CDKN2B RBKS PELO FN3K HS6ST3 DDX56 FGD5 LMO3 PCSK9 UMPS CETP PTPRJ ONECUT1 ZZEF1 RUNX3 ELAPOR1 TLR4 DLC1 ALDH2 STON1 ZNF311 SRRM2 RABGAP1L PRKD3 TCF7L2 CUX2 ACACB LIPG TFR2 LDLR TMC8 MACF1 CACNA1H ADRB1 INSIG2 STK33 APOB SORBS1 HTRA1 UNC13D SLCO1B3 POGZ LTK PKD1 ATP12A TTC28 TSHR PIP5K1B ACE EHMT2 NR3C2 SPC24 XDH FTO KIF24 ATP2B4 TAP2 USP40 ANO9 FAAH HLA-DQA2 APOC1 AGT NPR1 CLPTM1 PLXNA1 SNX17 CACNA1A TMEM171 BABAM2 HDHD5 CCDC158 IGF2BP1 CLCN6 SIPA1 KANK2 SDK1 C17orf113 ANKK1 MC4R NFATC2 KSR2 MTTP CAT RMC1 NOS3 NAA25 SCAP DLG1 UGT1A4 PLTP HMGA1 CDCA7 PVR CLPTM1L SALL1 PCDH17 LPL ADAMTS9 ATP8B3 GCK MROH2A TIMD4 FREM1 NUAK2 BCAM TPM4 NAA16 RIN3 PHF2 ASGR2 GPN1 HLA-DRB5 SPTY2D1 COL16A1 CRTAC1 TRPM1 ACAN EP300 CPXM1 SYNE1 GUCY1A1 ABCA6 MEGF11 ADO CHRM3 NOTCH4 SLC16A11 ENPEP DGKD SMG7 CILP2 CEP68 CACNA1C PSD3 OXCT1 ADGRL2 SIDT2 GLDC BTNL2 HLA-DQB1 PTGFR SLC12A7 CACNA1D KLC3 MAPKBP1 ARHGAP32 TTLL6 HFE TRPM8 TRANK1 CABCOCO1 VCL ARIH2 GCNT4 RAP2A RINT1 SLC2A8 RP1 LOXL4 CEP170B HMGCR PPIP5K2 CYP7A1 FBXO41 IFT81 ANK1 ZAP70 PDIA2 YJEFN3 TNN MUC22 FBN1 SLC25A29 MIA3 SLC22A1 OMA1 P2RY12 ERAP2 ANKH WNT3A NPY PPARA GPRC5B ARHGEF26 OSBPL5 PRDM6 ZBTB46 KNTC1 PLCG1 PLEC HLA-DRB1 DLG4 GFI1B CEP120 LLGL1 UGT1A10 KCTD17 ATG16L1 SLC9B1 RP1L1 PON1 SEC16B INSR SLCO4C1 PASK HSPG2 SPHKAP XRCC4 APOA5 VARS1 PAM SCAPER N4BP2 RASA1 CPAMD8 MYO9B R3HDM2 ACTN3 PKD1L3 ABCB10 PHTF1 TMEM116 ITPK1 PDE1A POLDIP3 GEMIN7 ANKDD1B RBM47 CYP26C1 FAT3 BBS4 G6PC2 NEK10 AFAP1 NKPD1 IMPG2 PNPLA3 WNT16 UGT1A7 FYB1 TRIP12 RIN1 NAB1 CYP21A2 CALR

Column: 41467_2024_53333_MOESM15_ESM.xlsx-S12-Unnamed_3
Genes (304): DNAI1 TBX4 PVR SLC26A4 LMNA SNX17 TBX5 SLCO1B3 PPARG INS COL4A2 BABAM2 MAP3K1 COL4A1 SKIC2 ABCC8 SCN10A CASR SPAST MEN1 SLC2A13 SPG11 DES ALOX15 ALPK3 TMEM163 PANK2 DUOX2 PCSK9 ARMS2 ABCG2 CCDC39 TGFB1 DOCK7 PLA2G6 APOB NAA25 NPC1 TGFB2 VPS13C SOST INS-IGF2 LPL CFH C3 ALS2 ATP13A2 TNFRSF11B POMC SORL1 APOA4 TNFRSF10A PKP2 FOXF2 NKX2-5 LPP TCF7L2 SLC12A1 COL4A3 SH3GL2 MMACHC SCAP ABCB4 FHOD3 HTRA1 PRKAG2 MROH2A NOD2 KCNJ11 ABCG8 ZFYVE26 WASHC5 THRB DSG2 BAG3 CCDC40 DBH TSHR MIA3 RYR2 SLC17A1 AP4B1 KCNH2 KCNJ5 SEMA3F MLXIPL GBA1 GDF2 PCCA ADRB1 GCM2 AP5Z1 WFS1 HPR SYNPO2L ABCA1 NBAS TBK1 SLC5A5 ALMS1 RPL3L FES ACMSD LEPR HNF1A ESR1 PRNP ABCG5 GBA2 NPC1L1 EDNRA CFI WDR1 C2 SCN5A MYH7 VEGFA FBN1 LIPG CYP7B1 LAMA4 KCNJ2 CAPN1 HLA-DRA DUOXA2 CTNNB1 PNPLA6 PRKN PKDCC FLNC CASQ2 MYL2 TG TGFBR2 BUD13 PITX2 USP40 NEGR1 CYP7A1 UBAP1 ACE GP1BA AP4M1 ATG16L1 ENPEP UGT1A1 SLC16A8 TM6SF2 CETP GCKR SOX6 HCN4 ATP8B1 LDLRAP1 EIF2AK4 MC4R SCN3A DNAH5 ALDH2 CFB LPA SLC2A9 DNAH11 SLC19A2 KCND3 LRP2 IRF2BP2 FGA MYBPC3 GPIHBP1 EPG5 KIF5A TPM1 ATP7B SLC22A12 ADCY3 ATP6V1B1 TPO SH2B3 TRIB1 MYL3 IL23R ATL1 ZFHX3 IFIH1 FUT2 IL18RAP FOXA2 CADM2 LIPC GCK AGT NOS3 ANKDD1B FTO MYH11 MMUT POLG RLBP1 SLC26A7 TNFSF11 ACVRL1 FA2H FGB RDH5 MYH7B ABCA6 GALC SEM1 TREM2 ALDH16A1 SLC44A4 IFT81 PLPP3 ANGPTL3 SACS CTNNA3 PAM ATG7 SIPA1 MYH9 SLC22A4 ABCA4 MMAA GLIS3 CLCNKB PARK7 FGF20 WNT1 APOA5 SLC16A9 GJA5 FBXO7 F5 PTPN22 PINK1 TTN BMPR2 LRRK2 PCSK1 BDNF DDHD2 CTSB PRRX1 ACTA2 GATA5 HNF1B CREB3L3 CYP2U1 DNAJC13 FOXE1 SCARB2 HMGCR PAX8 ERLIN2 DSP GUCY1A1 REEP1 LIPA TMEM175 ANGPTL4 SNCA TMEM18 ZBTB17 CEP68 SCARB1 MYZAP KIF1A CDC73 FGD5 GCH1 APOC3 CFHR5 SMPD1 VCL NPHS1 APOE EHBP1 HPDL ATP6V0A4 CELSR2 SH3PXD2A IL33 PRPH2 GRN ALDH18A1 RMC1 SLC12A3 EIF4G1 NPR1 TNNT2 HNF4A TNNI3 MAPT KCNJ1 MYH6 PSEN1 ZPR1 FLT4 LDLR TMPRSS6 GIGYF2 RBM20 LRP5

Column: 41467_2024_53333_MOESM16_ESM.xlsx-S13-Unnamed_6
Genes (42): PSENEN TNNT2 TCF7L2 SOD2 GCLC NQO1 CROCC COL3A1 NRP2 TXN HIBCH FADS1 PRDX2 LPL HEY2 PRKCA CCL2 GPX4 JAG1 UNC5C VEGFA OLR1 PRNP NOTCH3 MYH9 WNT2 PKHD1 ABCG8 GCK HNF1A WNT5A FBN1 PSEN1 PLG PTCH1 PRG2 APH1A RASA1 FES CTLA4 MAML2 PCSK9

Column: 41467_2024_53333_MOESM17_ESM.xlsx-S14-Unnamed_6
Genes (36): SNX24 SERPINA5 SLC4A1 WNT5A SOD1 SYNE1 JUNB APH1A MGST1 LSP1 DAPP1 LPL ATP6V0B CCL2 BASP1 CTNNB1 CCK GPX3 VAMP3 MDGA1 G6PC2 FES MSRA NDUFB4 GSR JAG1 IGF2R RAB2A ETS2 EFNA5 VEGFA PRNP SGK1 HHEX SOD2 PLG
